Paper: PMC9836804
Gene lists read by software from the paper's tables and supplementary files (Rummagene). Names were converted to human gene symbols, whatever the organism studied; row order is not kept.

Column: 5899662.f1.docx-0-Supplementary_Table_1_Primers_used_in_this_research
Caption: Supplementary Table 1: primers used in this research  Click here for additional data file
Genes (5): ALDH1A1 CD44 GAPDH TRIM58 ZEB1
